Paper: PMC11083596
Gene lists read by software from the paper's tables and supplementary files (Rummagene). Names were converted to human gene symbols, whatever the organism studied; row order is not kept.

Column: ijms-25-04756.nxml-Table_2-PCR_Probe
Genes (5): MMP13 COL2A1 ACAN ADAMTS5 SOX9
